Paper: PMC7431836
Source: Rummagene, which extracts columns of genes from supplementary tables. Genes are given as human symbols even where the study used another organism, and not in the table's order.

Column: ACEL-19-e13182.nxml--Gene
Caption: microglial mRNA expression by quantitative PCR, microglial cells were seeded at a density of **1**  Mouse primers for quantitative PCRBeclin‐1CCR2CD11b (Itgam)206CD14CD36CD200R1CD206 (Mannose Receptor)CX3CR1Gal3 (MAC2)IL‐1bIL‐6IRAK4MCP‐1MHCIIMSR1P2RY6RANTESSCARB1TLR2TLR4TNF‐αTREM2RPL13ARPS29
Genes (15): TLR2, CCR2, CD36, P2RY6, CCL5, MSR1, RPL13A, CX3CR1, CD200R1, IRAK4, CD14, TLR4, SCARB1, TREM2, RPS29
